Paper: PMC8292821
Source: Rummagene, which extracts columns of genes from supplementary tables. Genes are given as human symbols even where the study used another organism, and not in the table's order.

Column: Table_4.XLSX-Sheet1-Gene; Table_4.XLSX-Sheet1-Gene_symbol
Caption: Table 2 (41 genes) was named as the main gene list or reference genes (**Supplementary Table 4**)  Click here for additional data file
Genes (33): ACAT1 ADH1C ANXA7 APOA1 APP BCO2 COLEC12 CYP27A1 CYP2E1 DHCR7 EHHADH FADS2 FASN G6PC1 GAMT HADHB HMGCR HSD17B4 HSD17B6 INSIG2 IRS1 LCAT MVD PHYH RGS19 SCD SLC2A2 SOD3 SREBF1 THBS1 TMEM258 TP53 UCP3

Column: Table_2.XLSX-Sheet1-Gene_symbol
Caption: data sets were identified; and the gene list was considered as gene set 1 (**Supplementary Table 2**)  Click here for additional data file
Genes (391): AACS AARS1 ABCA1 ABCC2 ABCF3 ACAT1 ACO1 ACOX1 ACOX2 ACOX3 ACSBG1 ACSL3 ACSS2 ADH1C ADIPOQ ADIPOR1 ADK AGR2 AIFM2 AKR1A1 AKR1B10 AKT2 ALDH3A2 ALG9 AMN ANK1 ANXA7 AP1G1 APMAP APOA1 APOD APP ASAH1 ASCC1 ATN1 ATP6V1B2 B2M B3GALT1 BCO2 BCS1L BLOC1S5 BRD1 BTG2 BYSL C1QB C1QBP CA5B CACNA1H CAP2 CAPN15 CAPRIN1 CASP6 CCDC12 CCNC CCNF CD164 CD34 CD3E CD93 CDH22 CDON CEBPB CEP85 CFL2 CHCHD2 CHMP4C CIAO1 CKMT2 CLDN2 CNKSR3 CNTN1 COG5 COG6 COL18A1 COLEC12 COXFA4 CPOX CREB3L3 CREM CRY2 CRYZL1 CSRP2 CTCF CTNNB1 CYP27A1 CYP2E1 DACT1 DCLK1 DCPS DCTN1 DCTN4 DCTN6 DDB1 DDR2 DDX11 DEAF1 DECR1 DEPTOR DERL2 DHCR7 DIO1 DNALI1 DNMBP DPM1 DPP9 DR1 DUSP16 DYNC1H1 DYRK1A EDARADD EEA1 EEF1A1 EHHADH EIF1 EIF2S1 EIF3L EIF4EBP1 ELF3 ENOPH1 EPB41L3 ESAM ETF1 EZR F13A1 FADS2 FAM20A FAM234A FASN FBLN1 FBP1 FHL3 FKBP5 FOXG1 G6PC1 GALE GALM GAMT GDAP2 GGT5 GLO1 GNG12 GNMT GNPDA1 GNS GOLGA2 GOLM1 GORASP2 GPM6B GPR37L1 GRK3 GSTT1 GUCY1B1 HADHB HGS HIBADH HIPK2 HK1 HMGCR HNRNPH1 HPCAL1 HPRT1 HRAS HSD17B4 HSD17B6 HSP90B1 HSPB8 HYAL1 IDH1 IFNAR2 IL11RA IL15 IMP3 INSIG2 INSR IQCK IRF4 IRS1 ITCH ITFG2 ITGB5 ITGB6 ITIH5 JAG1 KCNK15 KMT5A KPNA3 KYAT1 LAMTOR3 LCAT LDHD LETM2 LIMD1 LMO7 LRP1 LSG1 LYVE1 MAD2L2 MADD MAP2K2 MAP3K20 MAPK1 MAPKAP1 MARS2 MATN3 MCCC2 MCM2 METTL9 MIX23 MLLT6 MOSPD1 MPST MRPL45 MRPL51 MRPL58 MSMB MTMR1 MVD NADSYN1 NARS2 NDRG3 NDUFS1 NEK9 NFRKB NFYC NHERF1 NIPSNAP1 NR0B1 NR1H4 NRAS NRBF2 NRBP2 NT5C1A NUP37 OPHN1 OSBPL11 OXCT1 OXSM PACSIN1 PAFAH1B1 PANK3 PAQR7 PCDH12 PDCD4 PDLIM1 PDLIM4 PEX14 PEX6 PGK1 PHYH PLK2 PLP1 PLTP PMPCB PMS1 PNRC1 POGLUT1 POLE3 POLR2H PPA2 PRDX1 PSMD9 PTBP2 PTCD3 PTP4A1 PXMP4 QSOX1 RAB33B RAB6A RACGAP1 RAD9A RALGDS RAPSN RBL1 RCBTB1 RGS10 RGS19 RGS22 RNF121 RNF128 RNF185 RNF41 RNGTT ROCK1 RPL8 RPN1 RPS24 RRAD RRM2B RTEL1 RXRG SAP18 SCD SCO1 SCP2 SCRN3 SDHD SDK1 SEC14L1 SERINC3 SGSM3 SH3BP4 SHMT1 SIN3A SKAP2 SLC25A22 SLC25A43 SLC2A2 SLC2A6 SLC33A1 SLC37A3 SLF1 SLIT2 SLTM SMAD6 SMO SMYD3 SNX7 SOD3 SORBS1 SPP2 SPTAN1 SREBF1 SSTR2 ST6GAL1 STARD3NL STK10 STK11 STK25 STX16 STYX SULF2 SULT4A1 SUMF2 SUSD4 SYT17 TAOK3 TAP2 TBC1D13 TBK1 TBL1X TESC TGM2 TGOLN2 THBS1 THSD7B THYN1 TIGAR TKT TLR3 TMEM131 TMEM14A TMEM258 TMEM41B TMX4 TNNC1 TOM1L2 TOMM34 TP53 TRAF7 TRAPPC2 TRDN TRIAP1 TSC22D1 TSLIG1 TTC4 UBE2D2 UBP1 UBQLN1 UCP3 UHRF1 UNC93A USP10 USP47 USP7 VKORC1 VPS33A VPS72 VRK3 VWA5A WASF1 WDR73 WWC3 XYLT2 YWHAH ZC3H6 ZEB1 ZNF512B ZNF536 ZW10 ZWILCH ZXDC

Column: fgene-12-646297.nxml--Lipogenesis
Caption: > 2, and p.adjust < 0.01 for DE in the deposited accession number (GSE122224) (**Table 2**)  Genes and miRNAs, annotation, and genes involved in lipogenesis and lipolysisMiRNA expressionCOLEC12RGS19HTR7LG6PCHMGCRACAT1ADH1CAPPEHHADHGAMTHADHBHSD17B4HSD17B6IRS1PHYHSOD3TP53UCP3
Genes (16): ANXA7 APOA1 BCO2 CYP27A1 CYP2E1 DHCR7 FADS2 FASN INSIG2 LCAT MVD SCD SLC2A2 SREBF1 THBS1 TMEM258

Column: fgene-12-646297.nxml--Unnamed_5
Genes (17): ACAT1 ADH1C APP COLEC12 EHHADH G6PC1 GAMT HADHB HMGCR HSD17B4 HSD17B6 IRS1 PHYH RGS19 SOD3 TP53 UCP3
